Source: Rummagene, which extracts columns of genes from supplementary tables. Genes are given as human symbols even where the study used another organism, and not in the table's order.

Genes (6): CD3D, CXCR4, IL2RG, IL7R, LCK, STAT1
Column: mmr-19-01-0030.nxml--Genes
Caption: IL2RG (9.27), IL7R (8.11), LCK (6.58) and STAT1 (7.36) were determined (Fig. 3A-F and **Table II**)  Optimal cut-off points and associated diagnostic values of six genes in the core network as determined by receiver operator characteristic analysisCD3DCXCR4IL2RGIL7RLCKSTAT1

Paper: PMC6297798
